Paper: PMC5689611
Gene lists read by software from the paper's tables and supplementary files (Rummagene). Names were converted to human gene symbols, whatever the organism studied; row order is not kept.

Column: oncotarget-08-85311.nxml--Symbol
Caption: 84 drug resistance related genes, using 2-fold as cutoff point, 4 down-regulated genes (DHFR, SULT**1**)  Differentially expressed drug resistance related genes in HCC cells after YQ treatmentDown-regulatedDHFRSULT1E1RARBCYP3A4Up-regulatedCYP1A1CYP1A2
Genes (6): CYP1A1 RARB DHFR SULT1E1 CYP3A4 CYP1A2
